Gene lists read by software from the paper's tables and supplementary files (Rummagene). Names were converted to human gene symbols, whatever the organism studied; row order is not kept.

Genes (233): ABCB11, ABCC9, AKAP6, APOD, ARID5B, ARPP21, ATP1A3, ATP6V1B1, BARHL2, BCL2, BMP8A, BMP8B, BSN, C2CD2L, C5AR1, CACNA1C, CACNA1D, CACNA1E, CACNG1, CACNG3, CACNG4, CADPS, CAMK2A, CAMK2B, CARTPT, CD8A, CDH11, CDH13, CDK5R1, CDKL2, CHL1, CHODL, CHRNA2, CHRNA6, CHRNB2, CHRNB3, CLCN4, CLSTN2, CLSTN3, CNGA3, CNR1, CNTN4, CPEB4, CPNE5, CPNE6, CRH, CRHBP, CRHR1, CRYGC, CTNND2, DCC, DDN, DGKI, DLG2, DLK1, DNM3, DRD1, DRD2, DRD5, DTX1, ELAVL4, EMX2, ENPP2, EPHA8, EPHB3, ERBB4, ESAM, ESRRG, FAIM2, FBLN5, FGF1, FGF13, FRMPD4, GABBR2, GABRG1, GAP43, GATA3, GLRA2, GNAO1, GNAZ, GPC5, GPR26, GPR37L1, GPR52, GPR88, GRIK1, GRIK2, GRIK3, GRIN1, GRIN2B, GRIN2C, GRIN3A, GRM3, GSX1, GUCY1B1, HBEGF, HCN2, HMGCLL1, HRH1, HTR2A, HTR3B, IL33, IRX5, KALRN, KCNB1, KCNB2, KCNH1, KCNH3, KCNIP1, KCNJ2, KCNJ9, KCNK10, KCNK9, KCNMA1, KCNMB2, KCNQ3, KIAA0319, L1CAM, LDLRAD4, LGI3, LHX1, LHX5, LRRC4B, LYST, MAB21L2, MMD2, MYO16, MYO5A, MYT1, NALCN, NAPB, NBL1, NCAM1, NEFL, NEURL1, NEUROD1, NEUROD2, NEUROG1, NFASC, NHLH1, NKX6-1, NNAT, NR2E1, NR4A2, NRCAM, NRG1, NRG3, NRGN, NRN1, NRP1, NSF, NTRK1, NTRK2, NTSR1, OPCML, OPN1SW, OPRM1, PALM, PAX1, PAX6, PAX7, PCDHB11, PCLO, PCP4, PDE4B, PDZD7, PEX5L, PLCB1, PLCE1, PLXNA4, POU3F3, POU4F2, PPARG, PRKCE, PRKN, PTGER3, PTPRN2, RAB27B, RAPGEF4, RASD1, RASGRF1, RASGRP3, ROBO2, RSPO2, RTN4RL1, RXFP3, S1PR1, SCN2B, SCN3A, SCN3B, SEMA3C, SEMA3E, SEMA6D, SEZ6, SGCZ, SHANK1, SHH, SLC16A6, SLC1A1, SLC1A2, SLC1A3, SLC30A8, SLC40A1, SLC7A4, SLC7A9, SLC8A1, SLCO1C1, SLIT1, SNAP25, SNCA, SNCG, SNTG1, SOX6, SRPX2, ST3GAL5, STOML1, SYN1, SYT4, SYT7, TAC1, TFAP2A, TH, TLR9, TLX3, TPBGL, TRIM9, TRPM8, UCN, UNC5C, UTS2, VAMP2, VWC2L, ZEB2
Column: mmc2.xlsx-Table_S1A-Unnamed_40

Genes (227): ABCC9, ACSL6, AKAP6, ARID5B, ATP1A3, ATP2B2, ATP6V1G2, BAIAP3, BCL2, BSN, C2CD2L, CACNA1D, CACNA1E, CACNG2, CACNG3, CALB2, CAMK2A, CAMK2B, CARTPT, CBLN1, CBLN2, CD8A, CDH12, CDH18, CDK5R1, CDKN2D, CEMIP, CHAT, CHL1, CHRM1, CHRNA4, CHRNA6, CHRNB2, CLSTN3, CNGB1, CNR1, CNTN4, CPLX3, CPNE5, CRH, CRHBP, CRHR1, CSRNP3, CX3CL1, DCLK2, DGKI, DIO3, DLL4, DNAJC6, DNER, DRD2, DRGX, ELAVL4, EN1, ENOX1, EPHA5, EPS8, ERBB4, EVI5L, FGF1, FGF13, FGF17, FGF9, FOXA1, GABRA1, GABRB2, GABRG2, GAD1, GAP43, GLRA1, GLRB, GNAO1, GPM6A, GPR149, GPR21, GPR61, GPR88, GRIA1, GRIK2, GRIK4, GRIN1, GRIN2B, GRIN2C, GRIN3A, GRK5, GRM1, GRM7, HPCA, HTR3B, IL13RA2, IL1RAPL1, KCNB2, KCNC1, KCNH3, KCNIP1, KCNJ16, KCNJ2, KCNK9, KCNMA1, KCNMB2, KCNQ3, KCNS2, KLHL41, L1CAM, LAMB4, LHFPL5, LHX5, LRRTM2, MAPK11, MMD2, MYT1, NALCN, NAPB, NCAM1, NEFL, NEUROD1, NEUROD2, NEUROD6, NEUROG1, NEUROG2, NGB, NKAIN2, NKX2-2, NKX6-1, NLGN3, NMUR2, NOG, NPPA, NR4A2, NRGN, NRN1, NRP1, NRXN1, NTN1, NTRK1, NTRK2, OMG, OPRL1, OPRM1, OR1F1, P2RX6, PAK3, PAX2, PCDH17, PCDHB10, PCP4, PCSK1, PDE10A, PDE4B, PDE4D, PGM5, PLCE1, POU4F1, PPARG, PPARGC1A, PRKCE, PRKN, PROX1, PTGER3, PTPRO, RAB3A, RAPGEF4, RASGRF1, RBP4, RELN, RIMS1, RSAD2, RXFP3, RYR3, SCN3B, SCN7A, SEMA3E, SEMA6D, SEPTIN5, SEZ6, SHANK1, SHH, SHOX2, SIX3, SKOR2, SLC10A5, SLC18A3, SLC1A2, SLC1A3, SLC1A4, SLC22A4, SLC30A4, SLC32A1, SLC40A1, SLC8A1, SLC8A3, SLCO1C1, SNAP25, SNCA, SNCB, SNCG, SOSTDC1, SOX6, SPRN, SPTBN4, ST3GAL5, STOML1, STX1B, STXBP1, SV2B, SV2C, SYNJ1, SYT1, SYT5, SYT7, TAC1, TBX2, TFAP2A, TH, TIGIT, TLR9, TRH, TRIM9, UCN, ULK2, UTS2, VSX2, WNT4, WNT7A, XPR1, ZBTB7C, ZFHX3
Column: mmc2.xlsx-Table_S1A-Unnamed_41

Genes (230): ABCA5, ACSL6, AKAP6, ATAT1, ATP1B1, ATP6V1G2, ATXN1, BCAN, BCL2, BMP8A, BSN, C5AR1, CACNA1C, CACNA1D, CACNA1E, CACNA1I, CACNG1, CACNG2, CACNG3, CACNG4, CALB2, CAMK2A, CAMK2B, CARTPT, CD8A, CDH13, CDHR2, CDK5R2, CEND1, CHL1, CHODL, CHRM1, CHRM2, CHRNA6, CHRNB2, CLSTN2, CNGA3, CNTFR, CNTN4, CPLX2, CRH, CRHBP, CRHR1, DCC, DRD1, DRD2, DRD5, DSCAM, EGR3, ENPP2, EPHA5, EPS8, ERBB4, ERC2, ESAM, FBLN5, FGF1, GAB2, GABRA6, GABRB2, GABRG3, GAD1, GATA3, GCNT3, GNG3, GPM6A, GPR149, GPR26, GPR85, GRIA1, GRIA2, GRIK1, GRIK2, GRIK3, GRIN1, GRM1, GRM3, GRM7, GSX1, GUCY1A2, HCN2, HCRT, HTR3B, INPP4B, IQSEC3, IRX3, IRX5, KAT2B, KCNA2, KCNC2, KCNH1, KCNJ3, KCNK10, KCNK3, KCNK4, KCNK9, KCNMB2, KCNS2, KIAA0319, L1CAM, LGI3, LMTK1, LRRC24, LRRC26, LYST, MAPK11, MARCHF1, MDGA1, MDGA2, MT3, MYO5A, NALCN, NANOS1, NBL1, NCAM1, NCS1, NELL1, NEURL1, NEUROD2, NEUROG1, NKX6-1, NOG, NOVA1, NPAS4, NPPA, NR2F2, NR4A2, NRCAM, NRGN, NRP1, NRXN1, NRXN3, NTM, NTRK1, NTRK2, NTSR1, ONECUT1, OPRL1, OPRM1, P2RX6, PALM, PAX2, PAX3, PAX6, PCDHB9, PCDHGB6, PCLO, PCP4, PCSK2, PDE4B, PDE4D, PLCB1, PLXNA2, PLXNC1, POU4F1, POU4F2, POU6F2, PPARG, PRKCE, PRKN, PROX1, PSCA, PTGER3, RAPGEF4, RBP4, RELN, RIMS1, RXFP3, RYR3, S100B, S1PR1, SCHIP1, SCN2B, SCN3B, SEMA3C, SEMA3E, SEMA6D, SEZ6, SGIP1, SHANK1, SHH, SIX2, SIX3, SLC16A6, SLC1A1, SLC1A3, SLC30A8, SLC32A1, SLC40A1, SLC5A1, SLC5A7, SLC6A1, SLC6A17, SLC6A5, SLC8A1, SLC8A3, SLC9B2, SLIT2, SLITRK6, SMARCD3, SNAP91, SNCA, SOX6, SPTBN4, STOML1, STXBP1, SVOP, SYNGR1, SYNJ1, SYT1, SYT4, TAC1, TAL1, TFAP2A, TFAP2B, TGFB2, TIGIT, TLR9, TMC2, TNFRSF9, TRPC7, TRPM8, TSPAN1, UCN, UTS2, VAMP2, VWC2L, WLS, WNT7B, XPR1
Column: mmc2.xlsx-Table_S1A-Unnamed_42

Genes (216): ASCL1, ATP2B2, ATXN1, BARHL1, BCL2, BRS3, C2CD2L, C5AR1, CACNA1C, CACNA1D, CACNG1, CACNG2, CACNG3, CAMK2A, CAMK2B, CARTPT, CASQ2, CBLN1, CDH18, CDK5R2, CEND1, CGA, CHRNA4, CHRNA6, CHRNB3, CLSTN3, CNGB1, CNR1, CNTN1, CNTN2, COMMD3, CPE, CPLX1, CPLX2, CRH, CRHBP, CRHR1, CX3CL1, CYP1A1, CYP4A11, DCC, DLG2, DPP6, DRD1, DRD2, DRP2, DSCAM, DTX1, ELAVL4, ENPP2, EPHA5, EPHB1, EPS8, FAIM2, FGF1, FGF13, FGF14, FGF17, FXYD6, GABBR2, GABRA2, GABRB2, GABRR1, GNAO1, GNG2, GPM6A, GPR37L1, GPR6, GPR88, GRIA1, GRIA2, GRIK1, GRIK2, GRIK4, GRIN2B, GRIN3A, GRK5, GRM3, GRM5, GUCY1A1, HCN2, HIVEP3, HSF4, HTR2A, ID4, IL1RAPL1, IL33, KALRN, KCNA3, KCNB1, KCNB2, KCNC4, KCNIP1, KCNJ5, KCNMA1, LBX1, LRRC26, LRRC4B, LRTM2, LSAMP, MAPK10, MAPK11, MMD2, MT3, MYO5A, NALCN, NBL1, NCAM1, NEFL, NEURL1, NEUROD2, NEUROD4, NEUROG1, NKX2-2, NKX6-1, NLGN3, NPPA, NR2F1, NR4A2, NRCAM, NRN1, NRP1, NRXN1, NSF, NTRK1, NTRK2, NTSR1, OPRM1, OR1F1, P2RX6, PAK3, PALM, PAX3, PAX5, PAX6, PAX7, PCDH15, PCDHB6, PCDHGA2, PCLO, PCSK1, PDE4B, PDE4D, PITPNM3, PLCB1, PLXNA4, POU3F2, PPARG, PPARGC1A, PRKCE, PRKN, PTGER3, PTPRO, RAB3A, RAPGEF4, RBFOX1, RBP4, RELN, RIMS1, ROBO2, RPH3A, RUFY3, RXFP2, RYR3, S100B, S1PR1, SARM1, SCN2B, SCN9A, SEMA3C, SEMA6D, SEZ6L, SH3GL2, SHH, SHOX2, SIRT2, SIX3, SLC10A5, SLC17A6, SLC1A3, SLC1A4, SLC30A8, SLC39A12, SLC40A1, SLC5A1, SLC6A1, SLC6A11, SLC6A17, SLC6A5, SLC7A9, SLC8A1, SLC8A3, SLIT2, SMPD3, SNAP25, SOX1, SOX18, SRPX2, STOML1, STX1B, STXBP1, SYBU, SYNJ1, SYT4, SYT5, TF, TFAP2B, TH, TLR9, TLX1, TRPM8, UTS2, VAMP2, VWC2L, XPR1, ZEB2
Column: mmc2.xlsx-Table_S1A-Unnamed_43

Genes (225): ABCA12, ABCC9, AKAP6, ARRB1, ASCL1, ASIC4, ATP13A4, ATP2B3, BBS5, BCAN, BCL2, BSN, C2CD2L, C5AR1, CACNA1D, CACNA1E, CACNG1, CACNG2, CACNG3, CACNG4, CALB2, CAMK2A, CAMK2B, CAMK2N1, CARTPT, CASQ2, CBLN1, CDH13, CHL1, CHRNB2, CLCN4, CNGA3, CNGB1, CNTN2, CNTN3, CNTN4, COL3A1, CPLX1, CPNE6, CRHBP, CRHR1, CTNNA2, CYP4A11, DCC, DCX, DGKI, DKK1, DLL3, DRD2, DRD5, DSCAM, EBF2, EGR3, EPHA5, EPHB3, ERBB4, ESAM, EVI5L, FEV, FGF13, FGF14, FGF17, FGF9, FLRT3, FRMPD4, GAB2, GABRG2, GAD2, GATA3, GLRB, GNG2, GPM6A, GPR52, GPR85, GRIA4, GRIK2, GRIK3, GRIN1, GRIN2C, GRIN3A, GRM1, GRM7, GUCY1B1, HCN2, HCRT, HELT, HRH1, HTR1E, HTR2A, HTR3B, IGF1, IL33, INA, ITGB8, KALRN, KAT2B, KCNA2, KCNA4, KCND3, KCNIP1, KCNJ6, KCNK10, KCNK4, KCNK9, KCNMA1, KCNQ3, LBX1, LDLRAD4, LGI1, LHX2, LMTK1, LRRTM2, LY6H, LYST, MAB21L2, MAP3K13, MYT1, NALCN, NAPB, NCAM1, NCAM2, NEFL, NELL1, NEUROD6, NGB, NHLH1, NKX2-2, NKX6-1, NNAT, NR4A2, NR4A3, NRP1, NRXN2, NTM, NTRK1, NTRK2, NTSR1, OPRL1, OPRM1, OR1F1, PAK3, PALM, PAX6, PCDHA6, PCDHB14, PCLO, PCP4, PCSK2, PDE1C, PDE4D, PEX5L, PIK3R1, PIRT, PLCE1, POU2F2, PPARG, PRKCE, PTGER3, PTPRN, RAB27B, RAB3A, RAPGEF4, RBP4, RELN, RFX4, RGS6, RGS9BP, ROBO2, RUFY3, S100B, SCGN, SCN1A, SCN2B, SCN3B, SEMA3C, SFTPC, SGCD, SHANK1, SHH, SIX2, SIX3, SLC10A5, SLC18A3, SLC26A1, SLC30A8, SLC5A1, SLC5A7, SLC6A1, SLC6A17, SLC6A7, SLC9A6, SLIT1, SLIT2, SMPD3, SNAP25, SNCA, SNPH, SNTG1, SPOCK1, STMN2, STXBP1, SYBU, SYNE1, SYNJ1, SYT1, SYT5, SYT7, TBX2, TFAP2A, TH, THRA, TLR9, TMC2, TNR, TRIM9, TRPM8, UCN, UGT2B4, ULK2, UNC5C, VAMP2, VWC2L, WNT4, WNT7A, ZEB2
Column: mmc2.xlsx-Table_S1A-Unnamed_44

Genes (214): ACSL5, AKAP6, ASCL1, ATP13A4, ATP6V1B1, BARHL1, BCAN, BCL2, BHLHE22, BMP8B, BRINP2, C2CD2L, C5AR1, CACNA1C, CACNA1D, CACNA1E, CACNG2, CACNG3, CACNG4, CALB2, CAMK2A, CAMK2B, CASQ2, CBLN1, CD8A, CDK5R1, CDK5R2, CGA, CHRM1, CHRNA2, CHRNA6, CNGA3, CNGB1, CNR1, CNTN5, CRH, CRHR1, CYP26B1, CYP4A11, DACT1, DGKI, DNER, DNM3, DRD1, DRD2, DRD5, DSCAM, DTX1, EPHA3, EPHB1, ERBB4, FGF14, FGF17, FLRT1, GABRB2, GATA3, GLRA3, GPM6A, GPR37L1, GRIA1, GRIA2, GRID1, GRIK2, GRIK4, GRIN1, GRIN2B, GRIN3A, GRM3, GRM7, GSG1L, GUCY1A1, HBEGF, HCN2, HPCA, HSPB7, HTR2A, HTR3B, IGF1, IL13RA2, INPP4B, INSM1, KCNA2, KCNA3, KCNA6, KCNB1, KCNB2, KCNF1, KCNJ9, KCNMB2, KCNS2, LBX1, LDLRAD4, LGI1, LGI3, LHX2, LMTK1, MAPK11, MMD2, MTSS1, NALCN, NDP, NEFL, NEURL1, NEUROD1, NEUROD2, NKX2-2, NKX6-1, NLGN3, NMUR2, NNAT, NOG, NPR3, NR2E1, NR4A2, NR4A3, NRCAM, NRG1, NRG2, NRGN, NRN1, NRXN1, NRXN3, NSG2, NTN1, NTRK1, NTRK2, OLFM3, OMG, OPN1SW, OPRL1, OPRM1, PALM, PAX1, PAX3, PAX7, PCDH15, PCDHA5, PCDHB11, PCP4, PDE4B, PDE4D, PEX5L, PLXNC1, PPARGC1A, PRKCE, PRKN, PROX1, PTGER3, PTPRM, PTPRN, PTPRN2, RAB27B, RAPGEF4, RASGRF1, RHCE, ROBO2, RXFP2, RXFP3, RYR3, SCGN, SCN1A, SCN3B, SEMA3C, SEMA3E, SGCG, SHANK1, SHC2, SHC4, SHH, SIRT2, SIX2, SIX3, SLC18A3, SLC1A3, SLC22A7, SLC30A8, SLC40A1, SLC5A7, SLC6A11, SLC6A5, SLC6A7, SLC8A3, SLC9A6, SLIT1, SLIT2, SMPD3, SNAP25, SNAP91, SNCA, SNCG, SOX5, SOX6, SPOCK2, STMN2, STXBP1, SYBU, SYNE1, SYNE3, SYP, SYT1, SYT11, TFAP2A, TGFB2, TH, TLR9, TRH, TRPM8, TSHZ1, TUBB4A, UCN, UNC5C, VAMP2, WNT4, ZEB2
Column: mmc2.xlsx-Table_S1A-Unnamed_45

Genes (224): ABCC9, AKAP6, ATP6V1G2, BARHL1, BARHL2, BBS5, BRINP2, C2CD2L, CACNA1C, CACNA1D, CACNA1I, CACNG2, CACNG3, CACNG4, CAMK2B, CARTPT, CASQ2, CBFA2T3, CDH8, CDK5R1, CDKN2C, CGA, CHGB, CHL1, CHRM1, CHRM2, CHRNA2, CHRNA4, CHRNA6, CLSTN3, CNGA3, CNGB1, CNR1, CNTN1, CNTN2, CNTN4, COL3A1, CPLX1, CPLX2, CPLX3, CRH, CRHBP, CRHR1, CTNND2, CTSS, DDN, DGKI, DLG2, DLL3, DMTN, DNM3, DRD1, DRD2, EMX2, ENPP2, EPHB3, EPS8, ERBB4, FAT4, GAD1, GAP43, GATA3, GLRA1, GPR52, GRIA1, GRIA2, GRIK1, GRIN1, GRIN2B, GRM7, GUCY1B1, HBEGF, HCN2, HOPX, HTR1E, HTR3B, HTR5A, IGF1, IL33, ILDR2, INPP4B, KALRN, KAT2B, KCNA3, KCNA4, KCNB1, KCNB2, KCNC1, KCNC2, KCNH1, KCNIP1, KCNJ16, KCNJ2, KCNK4, KCNMB2, KIFC3, KIRREL3, KLHL41, LHX1, MAPK8IP2, MESP1, MGLL, MMD2, NAPB, NCS1, NEURL1, NEUROD2, NEUROD4, NEUROG2, NKAIN3, NKX6-1, NLGN3, NR4A2, NRCAM, NRG1, NRP1, NRXN1, NRXN3, NSF, NSG1, NTRK1, NTRK2, NTSR1, OCM, OMG, OPN1SW, OPRL1, OPRM1, OR1F1, OTC, P2RX6, PAK3, PAX2, PAX6, PBX3, PCDH15, PCDH7, PCDHA4, PCDHB10, PCLO, PCSK1, PDE4D, PEX5L, PIK3R1, PITX2, PLXNA2, PLXNA4, PLXNC1, POU4F2, PPARGC1A, PRKCE, PRKN, PROK1, PROX1, PTGER3, PTPN5, PTPRN2, PTPRO, PTPRQ, RAB3A, RAPGEF4, RASGRP3, RIMS1, ROBO2, RSPO2, RUFY3, RYR3, S1PR1, SARM1, SCGN, SCN1A, SCN2A, SCN3B, SEMA3C, SEZ6, SGIP1, SHC2, SHH, SIX3, SLC16A6, SLC17A6, SLC18A3, SLC1A1, SLC30A10, SLC30A8, SLC40A1, SLC6A11, SLC7A4, SLC8A1, SLC9A6, SLCO1C1, SLIT1, SLITRK6, SMARCD3, SNAP25, SORCS3, SOX1, SPOCK1, ST8SIA4, STOML1, STX12, STXBP1, SV2C, SYN1, SYNJ1, SYT7, TAC1, TBX2, TENM1, TFAP2B, TH, TIGIT, TLR9, TLX3, TNR, TRIM9, TRPC3, UCN, UNC5C, UTS2, VAMP2, WNT7A, XPR1, ZNF536
Column: mmc2.xlsx-Table_S1A-Unnamed_46

Genes (205): AKAP6, AKR1C1, ALDH5A1, ATP13A4, BLK, BRINP2, BRS3, C2CD2L, C5AR1, CACNA1C, CACNA1D, CACNA1E, CACNA1I, CACNG1, CACNG2, CAMK2A, CAMK2B, CASQ2, CD8A, CDH13, CDHR2, CDK5R1, CDKN2D, CHAT, CHRM1, CHRM5, CHRNA2, CHRNA4, CHRNA6, CHRNB2, CNGA3, CNR1, CNTN2, CPEB3, CPLX1, CPLX3, CPNE6, CRH, CRHBP, CRHR1, CSPG5, CTIF, CTSS, DKK1, DLL4, DMRTA2, DNER, DNM3, DRD1, DRD2, DRD5, DRP2, DSCAM, ELAVL4, EN1, EPHB1, ERBB4, FAIM2, FAT4, FGF17, FLRT3, FSCN2, GAD2, GATA3, GLRA2, GLRA3, GPM6A, GPR85, GRIA1, GRIA2, GRIK2, GRIN1, GRIN3A, GRM7, HCRT, HCRTR1, HTR2A, HTR3B, HTR4, ID4, KCNA4, KCNA6, KCNB1, KCNC1, KCNC4, KCNH1, KCNH3, KCNIP1, KCNJ2, KCNK3, KCNK9, KCNMA1, KCNMB2, KIRREL3, LDLRAD4, LHX1, LRRTM3, MESP1, MMD2, MTSS1, MYO5A, NCAN, NEFL, NEURL1, NEUROD1, NEUROG1, NKX6-1, NOG, NPR3, NR4A3, NRCAM, NRG1, NRGN, NRN1, NRP1, NRXN1, NRXN3, NTRK1, NTRK2, OPRL1, OPRM1, P2RX6, PAK3, PAK6, PALM, PAX2, PAX5, PAX6, PCARE, PCDH8, PCDHB14, PCDHB9, PCP4, PDE1C, PIK3R1, PLA2G5, PLCE1, PPARGC1A, PRKCE, PRKN, PTPRM, PTPRN, PTPRT, RAB27B, RAI1, RASGRP3, RBP4, RELN, RIMS1, RSAD2, RSPO2, RUFY3, RXFP2, RYR3, S100B, SCN1A, SCN2A, SCN2B, SEMA6D, SEZ6, SGCD, SH3GL2, SHANK1, SHOX2, SIX3, SKOR2, SLC17A6, SLC18A3, SLC1A2, SLC26A1, SLC30A8, SLC40A1, SLC45A2, SLC7A4, SLC8A1, SLC8A3, SLIT1, SNAP25, SNCA, SNTG1, SOX1, SPOCK1, STXBP1, SYN1, SYN2, SYNPR, TBX2, TFAP2A, TFAP2E, TGFB2, TH, THRA, TLR9, TRH, TRPM8, UCN, ULK2, UTS2, VAMP2, VWC2L, WNT4, XPR1, ZBTB20, ZBTB7C, ZFHX3
Column: mmc2.xlsx-Table_S1A-Unnamed_47

Genes (210): ABCC9, AKAP6, ARID5B, ASTN1, BARHL1, BHLHE22, BSN, C5AR1, CACNA1C, CACNA1E, CACNG3, CACNG4, CAMK2B, CARTPT, CDH22, CDK5R1, CEMIP, CEND1, CHAT, CHGB, CHL1, CHRM2, CHRNA2, CHRNA4, CHRNA6, CHRNB2, CHRNB3, CLSTN3, CNGB1, CNTN1, CNTN2, CNTN4, CPLX2, CRH, CRHBP, CRHR1, CYP4A11, DACH1, DCC, DCN, DLL3, DRD1, DRD2, DRD5, DSCAM, EBF3, ENPP2, EPB41L1, EPHA5, EPHB3, ERBB4, FGF9, FLRT1, FLRT3, FOXP2, FXYD6, GABRA1, GABRB1, GATA3, GLRB, GNG2, GRIA2, GRIK1, GRIK3, GRIN1, HCRTR2, HPCA, HTR1E, HTR3B, IGF1, IL1RAPL1, KAT2B, KCNA2, KCNA6, KCNB1, KCNB2, KCNC1, KCNC2, KCNIP1, KCNJ2, KCNJ3, KCNK10, KCNK9, KCNMA1, KCNQ3, L1CAM, LIN7B, LMX1A, LRRTM1, LUM, MDGA1, MESP1, NCS1, NECAB2, NEFM, NELL1, NEURL1, NEUROD1, NEUROG2, NFASC, NGB, NKX2-2, NKX6-1, NOG, NPNT, NPR3, NR4A2, NRCAM, NRGN, NRP1, NRXN1, NRXN2, NRXN3, NSF, NTN1, NTRK1, NTRK2, OLFM4, OMG, OPRM1, OTC, P2RX6, PAK5, PALM, PAX2, PAX6, PCDH8, PCDH9, PCDHB11, PCDHB6, PCP4, PDE1C, PDE4B, PDE4D, PEX5L, PLCB1, PLXNA4, PPARGC1A, PRKCE, PRKN, PTGDS, PTGER3, PTPRN, PTPRN2, PTPRO, RAB3A, RAB3C, RAB9B, RARB, RASGRP3, RBP4, RCAN1, RELN, RIMS1, ROBO2, RRAD, RUFY3, RXFP3, RYR3, S1PR1, SARM1, SCGN, SCN1A, SCN2A, SCN2B, SCN3A, SCN3B, SEMA3E, SGCG, SHANK1, SHOX2, SLC17A8, SLC1A3, SLC22A4, SLC30A8, SLC40A1, SLC4A10, SLC5A7, SLC8A1, SLC8A3, SLC9A6, SLIT1, SMOC1, SMPD3, SNCA, STMN2, STXBP1, SV2C, SYN2, SYNJ1, SYP, TAC1, TAL1, TBX2, TFAP2A, TFAP2B, TIGIT, TLR9, TLX3, TNR, TRHR, TRIM9, TRPM8, UCN, ULK2, UTS2, VAMP2, VAX2, WLS, ZEB1
Column: mmc2.xlsx-Table_S1A-Unnamed_48

Genes (202): AKAP6, APC2, ATP1A3, ATP2B2, BARHL2, BBS5, BCL2, BLK, C5AR1, CACNA1C, CACNA1D, CACNG2, CACNG3, CACNG4, CADM4, CAMK1G, CAMK2A, CD163, CDH11, CDH7, CDK5R1, CGA, CHRM1, CHRM5, CHRNA4, CHRNB2, CHRNB3, CNGA3, CNR1, CNTN2, CNTN4, COL3A1, CPLX1, CRHR1, CTNND2, CXCR4, CXXC4, CYP4A11, DCX, DGKI, DKK1, DLL4, DMTN, DRD1, DRD2, DRD5, DSCAM, ENPP2, EPHA3, EPHA5, FAM228B, FGF13, FGF9, GABRA2, GDPD5, GLRA3, GNAO1, GPM6A, GPR37L1, GRIA4, GRIK2, GRIK4, GRIN1, GRIN2B, GRM7, GSG1L, GSX1, HES5, HPCA, HRH1, HTR4, IL1RAPL1, IQSEC3, JAKMIP1, KALRN, KCNA2, KCNB1, KCNC1, KCNC2, KCNC4, KCNJ5, KCNK4, KCNK9, KCNMA1, KCNMB2, KCNQ3, LDLRAD4, LMX1B, LRRC4B, LRRTM1, MAPK11, MSTN, MTSS1, NCALD, NCKAP1L, NEFL, NEURL1, NEUROD1, NEUROD2, NEUROD4, NKX2-2, NLGN3, NOG, NPNT, NPR3, NR2F1, NR4A2, NR4A3, NRCAM, NRG1, NRGN, NRXN1, NRXN2, NTN1, NTRK1, NTRK2, NTSR1, OPRL1, OPRM1, P2RX6, PAK3, PAX2, PAX6, PCDH8, PCDH9, PCDHA6, PCDHB10, PCP4, PDE4B, PDE4D, PIRT, PLCB1, PLCE1, PLXNA2, PLXNC1, PPARGC1A, PRKCE, PRRX1, PTGER3, PTPRM, PTPRN2, RAB3A, RARB, RBP4, RELN, RIMS1, RUFY3, RYR3, S100B, S1PR1, SCN2A, SCN2B, SCN3A, SCN7A, SEMA3E, SEMA6D, SGIP1, SHANK1, SHH, SIRT2, SIX2, SLC16A6, SLC1A4, SLC30A10, SLC32A1, SLC40A1, SLC6A5, SLC7A9, SLC8A1, SLC8A3, SLC9A2, SLIT2, SMOC1, SMPD3, SNCA, SNCG, SOBP, SOSTDC1, SPOCK1, STX1B, STXBP1, SYNE1, SYP, SYT1, SYT5, TBX2, TFAP2A, TFAP2B, TGFB2, THRA, TLR9, TP53INP2, TRPC3, UTS2, VAMP2, VPS9D1, VWC2, VWC2L, WLS, XPR1, ZFHX3, ZNF536
Column: mmc2.xlsx-Table_S1A-Unnamed_49

Genes (210): AHNAK2, AKAP6, ATP13A4, ATP2B2, BARHL1, BHLHE22, C5AR1, CACNA1C, CACNA1D, CACNA1E, CACNA1I, CACNG2, CACNG3, CADM1, CAMK2A, CAMK2B, CARTPT, CBLN2, CDH11, CDH13, CDH8, CDK5R1, CGA, CHL1, CHODL, CHRM1, CHRM2, CHRNA2, CHRNA4, CHRNA6, CHRNB2, CHRNB3, CLCN4, CNGA3, CNR1, CNTN1, CPE, CPLX3, CRH, CX3CL1, CYP1A1, DCC, DGKI, DPP6, DRD2, DRGX, DRP2, ELAVL4, ENPP2, EPS8, FBLN7, FGF13, FGF14, GABRA1, GABRA2, GABRA3, GAD1, GDPD5, GLRA1, GPR21, GPR37L1, GPR52, GPR68, GPR85, GRIK1, GRIK2, GRIN1, GRIN2B, GRM1, GSG1L, HCN2, HEY1, HTR2A, HTR3B, HTR5A, KALRN, KAT2B, KCNA3, KCNC1, KCNC2, KCND3, KCNIP1, KCNJ2, KCNJ6, KCNK4, KCNMA1, KCNS2, L1CAM, LBX1, LGI1, LIN7B, LMX1A, MAP3K13, MAPK8IP2, MDGA1, MESP1, MGLL, MMP28, MTSS1, NAPB, NBL1, NEFL, NEURL1, NEUROD1, NEUROG1, NKX2-2, NKX6-1, NLGN3, NOG, NOVA1, NR2F1, NR4A2, NRCAM, NRG2, NRXN2, NSF, NTRK1, NTRK2, NTSR1, OMG, OPRM1, OTC, P2RX6, PAK3, PALM, PAX6, PCDH8, PCDHA5, PCDHB9, PCLO, PCP4, PCSK1, PDE4D, PGM5, PIK3R1, PLCB1, PLCE1, PLXNA2, PPARGC1A, PRDM8, PRKCE, PRKN, PTGER3, PTPRR, RAPGEF4, RARB, RBP4, RELN, RFX4, ROBO2, RXFP3, RYR3, S100B, S1PR1, SCN2B, SCN3A, SCN7A, SCN9A, SEMA3C, SEZ6, SHANK1, SHH, SHOX2, SIRT2, SLC10A5, SLC16A6, SLC18A3, SLC1A2, SLC30A8, SLC40A1, SLC5A1, SLC8A3, SLIT1, SMARCD3, SMOC1, SMPD3, SNAP25, SOBP, SOX1, SOX18, SOX6, ST8SIA2, STMN4, SYBU, SYNJ1, SYNPR, SYT1, SYT4, SYT5, TAC1, TBX2, TENM1, TF, TFAP2A, TFAP2B, THRA, TLR9, TRH, TRIM67, TRPC3, UCN, UTS2, VAMP2, VCAM1, VPS9D1, WLS, WNT7B, XPR1, ZEB1, ZEB2
Column: mmc2.xlsx-Table_S1A-Unnamed_50

Genes (199): ABCC11, ABCC9, ACSL6, ARNT2, ATP2B2, ATP6V1G2, ATP9A, BMP8A, C2CD2L, C5AR1, CACNA1C, CACNA1E, CACNA1I, CACNG2, CACNG3, CADM2, CALB2, CAMK2A, CAMK2B, CBLN1, CDH10, CDK5R1, CEMIP, CHRM1, CHRM2, CHRNA4, CHRNA6, CHRNB2, CHRNB3, CLVS1, CNR1, CNTN1, CNTN4, COL3A1, CPEB3, CPNE6, CRH, CRHR1, CXCR4, CYP4A11, DCC, DKK1, DMRTA2, DMTN, DPP6, DRD1, DRD5, DSCAM, ENPP2, ENPP3, EPHA5, ERBB4, FGF1, FOXA1, GABRA2, GABRA4, GABRG2, GAD1, GAD2, GLRB, GNG2, GNG3, GPR21, GPR37L1, GRIK2, GRIN1, GRIN2B, GRIN3A, GRM1, GRM3, HTR3B, HTR5A, IRX3, KCNA4, KCNB1, KCNC2, KCNC4, KCNF1, KCNJ9, KCNK10, KCNK4, KCNK9, KCNMA1, KCNS2, LBX1, LDLRAD4, LGI1, LGI3, LHX2, MAPK8IP2, MRAS, NALCN, NCAM1, NEUROD1, NEUROD2, NKX6-1, NMUR2, NOG, NR2E1, NR2F2, NR4A3, NRCAM, NRXN1, NRXN3, NSF, NTM, NTN1, NTRK1, NTRK2, NTSR1, OMG, OPRM1, P2RX6, PAK3, PALM, PALMD, PAX2, PAX5, PCDHA4, PCDHB6, PCLO, PCP4, PCSK1, PCSK2, PDE1C, PDE4D, PEX5L, PID1, PIK3R1, PLA2G5, PLCB1, PLCH2, POU3F2, PPARG, PRKCE, PRKN, PTGER3, RAB3C, RAPGEF4, RBP4, RCAN1, RCAN2, RELN, RHCE, RIMS1, ROBO2, RUFY3, RXFP3, RYR3, SCGN, SCN1A, SCN3A, SCN7A, SCN9A, SEMA3C, SHANK1, SIRT2, SLC22A4, SLC30A8, SLC40A1, SLC6A1, SLC8A1, SLCO1C1, SLIT1, SLIT2, SLITRK6, SMPD3, SNCA, SOX18, SOX5, SRCIN1, STMN4, STX1B, STXBP1, SYBU, SYNGR1, SYNJ1, SYP, SYT1, SYT4, SYT5, TAC1, TBX2, TECTB, TENM4, TFAP2A, TFAP2B, TGFB2, TH, TNR, TRPC7, UCN, UNC13C, UTS2, VWC2, WNT4, WNT7A, WNT9B, ZFPM2
Column: mmc2.xlsx-Table_S1A-Unnamed_51

Genes (205): ABCC9, ACSL5, ASIC4, BARHL2, BCL2, BRS3, CACNA1C, CACNA1D, CACNA1E, CACNA1I, CACNG2, CACNG3, CAMK2N1, CARTPT, CD163, CDH11, CDH13, CDH20, CDKL2, CGA, CHRM1, CHRM2, CHRM5, CHRNA4, CHRNA6, CHRNB2, CLCN4, CNGA3, CNGB1, CNR1, CNTN1, COL19A1, COL3A1, CPEB3, CPLX3, CRH, CRHBP, CRHR1, CTSS, CXCR4, CYP21A2, DCC, DCX, DLL3, DMRTA2, DPP6, DRD1, DRD2, DRGX, DYNC1I1, EMX2, ENPP2, EPB41L1, EPHA3, EPHA5, FAM228B, FBLN5, FBLN7, FOXA1, FREM3, GABRA3, GABRA6, GAD2, GAP43, GCNT3, GNG3, GPM6A, GPR37L1, GPR6, GPR85, GRIA2, GRIK1, GRIN1, GRIN2B, GRIN2C, GRM3, GRM5, GRM7, HBEGF, HES5, HES7, HEY1, HTR2A, HTR3B, IGF1, KALRN, KCNA2, KCNA6, KCNB2, KCNC4, KCND3, KCNH1, KCNIP4, KCNJ16, KCNK10, KCNK4, KCNMA1, KCNMB2, KCNQ3, KCNS2, KIAA0319, L1CAM, LHX2, LRRC26, MTSS1, MYO5A, NALCN, NBL1, NCAN, NDFIP1, NEURL1, NEUROD1, NEUROD2, NGB, NKX6-1, NLGN3, NNAT, NOG, NPPA, NR2E1, NR4A2, NRCAM, NRG1, NRG3, NRXN1, NRXN3, NTN1, NTRK1, NTRK2, NTSR1, OMG, ONECUT2, ONECUT3, PAX2, PBX3, PCDH17, PCDH8, PCLO, PCSK2, PDE1C, PDE4B, PEX5L, PIK3R1, PLCE1, POU4F2, PPARG, PPP2R5B, PRKN, PTGER3, PTPRN, PTPRT, RAPGEF4, RCAN1, RGS7, RIMS1, ROBO2, RYR3, S100B, SCN1A, SCN2A, SCN7A, SCN9A, SEMA3C, SEZ6, SGCD, SHANK1, SHC2, SHH, SHOX2, SIX2, SLC18A3, SLC26A1, SLC30A10, SLC30A8, SLC43A2, SLC6A17, SLC6A7, SLC8A1, SLC8A3, SLIT1, SLIT2, SMPD3, SNAP25, SNCG, STOML1, SYT1, SYT11, SYT4, SYT5, SYT7, TAC1, TAL1, TFAP2B, TGFB2, TH, TNC, TNR, TRH, TSC22D3, TSHZ1, UTS2, VAMP2, VWC2L, WNT4, XPR1
Column: mmc2.xlsx-Table_S1A-Unnamed_52

Genes (192): ATP10B, ATP13A4, ATP9A, BARHL1, BMP8A, CACNA1E, CACNA1I, CACNG1, CACNG2, CACNG3, CACNG4, CAMK2A, CAMK2N1, CARTPT, CASQ2, CBLN1, CDH12, CDH13, CHRM2, CHRM5, CHRNA2, CHRNA4, CHRNB2, CHRNB3, CNGA3, CNGB1, CNR1, CNTN2, CNTN4, CNTNAP4, CPEB4, CPLX1, CPLX2, CPNE6, CRB1, CRHBP, CRHR1, DGKI, DLL4, DNER, DPP6, DRD1, DRD2, DRD5, DRGX, DUSP26, ENPP2, EPHA5, EPHB3, EPS8, FGF14, FGF17, GABRA2, GABRA4, GABRB1, GATA3, GLRA1, GPR12, GPR149, GPR37L1, GPR6, GPR88, GRIA1, GRIA2, GRIA4, GRIN1, GRIN2B, GRM5, GSG1L, HBEGF, HPCA, IL1RAPL1, IL33, ILDR2, INA, KCNB1, KCNB2, KCND3, KCNF1, KCNJ2, KCNK10, KCNK3, KCNK4, KCNMB2, L1CAM, LMTK1, LYST, MGLL, MMP28, NALCN, NCAM1, NEUROD2, NEUROD4, NEUROD6, NEUROG2, NGB, NKX2-2, NKX6-1, NLGN3, NMUR2, NNAT, NPPA, NR2E1, NR4A3, NRCAM, NRG3, NRGN, NRXN1, NSF, NTRK2, NTSR1, ONECUT1, OPRM1, P2RX6, PAK3, PAX2, PAX6, PCDH15, PDE1A, PDE4B, PDE4D, PEX5L, PITPNM3, PITX2, PLCB1, PLXNA2, PLXNC1, PRKCE, PRKN, PRRX1, PTGER3, PTPN5, PTPRM, PTPRN2, PTPRO, RAPGEF4, RARB, RASGRF1, RGS6, RHCE, RIMS1, RPE65, RUFY3, RXFP3, S100B, SCHIP1, SCN1A, SCN2A, SCN2B, SCN9A, SEPTIN5, SEZ6, SGCG, SHH, SIRT2, SIX3, SLC1A1, SLC22A7, SLC30A8, SLC6A11, SLC6A5, SLC8A3, SLITRK3, SMPD3, SNAP25, SNCA, SOX1, STOML1, SYBU, SYNJ1, SYT4, SYT7, TAC1, TBX2, TECTB, TF, TFAP2A, THRA, TMOD2, TRH, TRPC3, TRPM8, TTC3, UCN, VAMP2, VPS9D1, VSX2, WNT7B, WNT9B, ZBTB16, ZEB1, ZEB2
Column: mmc2.xlsx-Table_S1A-Unnamed_53

Genes (199): ACSL6, AKAP6, AKR1C1, ANKS1B, ASIC4, ATP10B, BARHL2, BCAN, BCL2, BHLHE22, BSN, CA12, CACNA1C, CACNA1D, CACNG2, CAMK2A, CAMK2B, CBLN1, CDH11, CDH13, CDH22, CDK5R2, CEND1, CGREF1, CHODL, CHRM1, CHRM5, CHRNA2, CHRNA4, CHRNB2, CLCN4, CNGB1, CNR1, CNTFR, CNTN1, CPLX1, CPLX2, CPLX3, CPNE6, CRHR1, CTNND2, DKK1, DLL4, DRD1, DRD2, DRD5, ENPP3, EPHB1, EPHB3, EPS8, FAIM2, FFAR4, FLRT3, FOXA1, FREM3, GABRA6, GABRB2, GAD1, GLRB, GNG3, GPR12, GPR149, GPR52, GPR88, GRIA2, GRIA4, GRIK1, GRIK2, GRIN1, GRIN2B, GRIN3A, GRM7, HPCA, HTR3B, ID4, ILDR2, KALRN, KCNA2, KCNB1, KCNC1, KCNC2, KCNF1, KCNH1, KCNIP1, KCNIP4, KCNJ2, KCNJ3, KCNMA1, KCNMB2, L1CAM, LHX1, LMTK1, MAPK8IP2, MESP1, MMD2, NCAM2, NCS1, NDRG4, NEURL1, NEUROG1, NGB, NKX6-1, NLGN3, NPPA, NR2E1, NR4A2, NRG1, NRG2, NRGN, NRP1, NRXN1, NRXN2, NRXN3, NSF, NTM, NTN1, NTSR1, OMG, ONECUT2, OPRM1, PALM, PAX6, PCDH8, PCP4, PDE1B, PDE1C, PDE4B, PDE4D, PEX5L, PLCE1, PLXNA4, PODXL2, PPARG, PRKCE, PRKN, PROX1, PRRX1, PRSS3, PTGER3, PTPRM, PTPRO, RAB3C, RAI1, RASGRF1, RBP4, RUFY3, RUNX1T1, RYR3, S1PR1, SCGN, SCN2A, SCN2B, SCN3A, SEMA6D, SEPTIN5, SHC4, SHH, SHISA7, SIX3, SLC17A6, SLC1A2, SLC30A10, SLC30A8, SLC45A2, SLC6A1, SLC6A5, SLC7A9, SLC8A1, SLIT2, SMPD3, SNAP25, SNCA, SNCB, SORCS3, SOX18, SPOCK1, SVOP, SYBU, SYN1, SYNGR1, TENM4, TFAP2A, TFAP2B, TFAP2D, TGFB2, TH, TLR9, TLX1, TNR, TPBGL, TRIM67, TRPC7, TRPM8, TSPAN1, UCN, VAMP2, WNT4, WNT5B, WNT9B
Column: mmc2.xlsx-Table_S1A-Unnamed_54

Genes (190): ABCA12, ABCA6, AKAP6, AKR1C2, ANKS1B, APC2, ATP13A4, ATXN1, BHLHE22, BMP8A, C2CD2L, CACNA1C, CACNG3, CACNG4, CADM4, CAMK2A, CAMK2B, CASQ2, CBLN1, CDH11, CDH18, CDH19, CEMIP, CHRM1, CHRM2, CHRNA2, CHRNA4, CHRNB2, CNGA3, CNGB1, CNR1, CNTN1, CNTN2, CNTN4, CPE, CPLX1, CRH, CXCR4, DDC, DGKI, DKK1, DLL4, DMRTA2, DNAH12, DNM3, DPP6, DRD2, DRD5, DSCAM, EBF2, ENPP2, EPHB3, ERBB4, FGF13, FGF17, FLRT1, GABRB1, GABRG1, GAD2, GATA3, GLIS3, GLRA3, GNAO1, GNG2, GPR6, GPR85, GRIK1, GRIK2, GRIN1, HCN2, HES5, HOPX, HPCA, HRH1, HTR3B, ID4, IGF1, IL33, IRX3, IRX5, KCNC2, KCNH1, KCNIP1, KCNJ2, KCNJ3, KCNJ5, KCNMB2, KCNQ3, KCNS2, LGI1, LHX2, LIN7B, LRRC24, MAPK8IP2, MASP1, MMD2, MSTN, NALCN, NCALD, NEFL, NEURL1, NGB, NKX6-1, NLGN3, NOG, NPPA, NRCAM, NRG1, NRXN1, NTN1, NTRK1, NTRK2, OMG, ONECUT1, OPRL1, OPRM1, OPTN, PAX2, PCDH15, PCDH9, PCSK2, PDE1B, PDE4B, PDE4D, PEX5L, PIK3R1, PIRT, PLCB1, PLXNA4, POU3F2, POU4F2, PPARG, PRKN, PRRX1, PTGER3, PTPN5, PTPRO, RAB3C, RARB, RBP4, RELN, RESP18, RHCE, RIMS1, RSAD2, S100B, S1PR1, SCN1A, SCN2B, SCN3A, SCN3B, SCN7A, SCRT2, SEMA6D, SEZ6, SGIP1, SHISA7, SHOX2, SIRT2, SKOR2, SLC1A2, SLC1A3, SLC26A1, SLC30A10, SLC7A9, SLC8A1, SLC8A3, SLIT1, SLIT2, SNAP25, SNCA, STMN2, STXBP1, SYN2, SYNJ1, SYT1, TAL1, TAS2R19, TCIM, TF, TFAP2B, TGFB2, TH, TLR9, TNR, TPBGL, TRH, UTS2, VSX2, WNT4
Column: mmc2.xlsx-Table_S1A-Unnamed_55

Genes (196): ABCA5, ABCC9, AKAP6, ATAT1, ATP13A4, BARHL1, BARHL2, BMP8A, C2CD2L, CACNA1C, CACNA1D, CACNG2, CACNG3, CADM1, CAMK2A, CAMK2B, CD8A, CDH13, CHAT, CHRM2, CHRNA2, CHRNA4, CHRNB2, CHRNB3, CLSTN3, CNGA3, CNTN1, CPE, CPLX2, CPNE6, CRB1, CRH, CRHBP, CTNNA2, CXCR4, CYP26B1, DCC, DNER, DRD2, DRD5, DSCAM, DTX1, EBF1, ENPP2, ERBB4, FAM228B, FGF13, GABRA1, GABRB2, GABRG2, GAP43, GNG2, GPM6A, GPR12, GPR37L1, GPR68, GRIK1, GRIK2, GRIK3, GRIN1, GRIN2B, GRM1, HAPLN2, HES7, HIVEP3, HSF4, HSPA6, IGF1, ILDR2, IRX5, KALRN, KAT2B, KCNB1, KCNC4, KCNIP1, KCNJ2, KCNJ3, KCNJ5, KCNJ6, KCNK4, KCNMB2, KCNS2, L1CAM, LBX1, LDLRAD4, LGI1, LHX2, LHX5, LMX1A, LRTM2, LYST, MAGEL2, MAPK11, MARCHF11, MGLL, MSTN, NCAN, NDST3, NEURL1, NLGN3, NNAT, NOG, NPNT, NR2E1, NR4A3, NRCAM, NRG1, NRN1, NRP1, NRXN1, NRXN2, NSG1, NTRK1, NTRK2, NTSR1, OMG, ONECUT2, OPN1SW, OPRL1, OPRM1, OPTN, P2RX6, PAK3, PALM, PAX2, PAX6, PCP4, PDE1A, PDE1B, PDE4D, PDZD7, PITX2, PLA2G5, PLCE1, PLXNA2, POU2F2, PPARG, PPP2R5B, PRKN, PTGER3, PTPN5, PTPRE, PTPRN, RASGRF1, RHCE, RIMS1, RRAD, SCG2, SCGN, SCN1A, SCN2A, SCN3A, SCN7A, SCN9A, SEZ6L, SGCZ, SH3GL2, SLC10A5, SLC16A14, SLC1A4, SLC22A7, SLC30A8, SLC40A1, SLC8A3, SLC9A2, SLC9A6, SLIT1, SMPD3, SNAP25, SNCG, SOSTDC1, SOX1, STMN2, STOML1, STX1B, STXBP1, SYP, SYT1, SYT4, SYT7, TAC1, TBX2, TENM1, TGFB2, TH, TLR9, TLX1, TMOD2, TNR, TRPM8, UCN, ULK2, UTS2, VGF, VWC2L, WNT4
Column: mmc2.xlsx-Table_S1A-Unnamed_56

Genes (185): ABCC9, AKAP6, ASIC4, ATP13A4, BARHL1, BMP8A, BSN, C2CD2L, CACNA1C, CACNA1E, CACNG2, CACNG4, CADM1, CAMK2B, CASQ2, CD8A, CDH11, CDHR2, CDK5R1, CHRM5, CHRNA4, CHRNB2, CHRNB3, CNGB1, CNR1, CNTN4, CPLX1, CRH, CRHBP, CRHR1, CTNND2, CX3CL1, DCLK2, DGKI, DLL3, DLL4, DMTN, DRD1, DRGX, DUSP26, EBF2, EGR3, FABP7, FGF14, FGF9, FLRT1, FOXA1, GABBR2, GABRA2, GABRG1, GABRG3, GAD1, GLRA1, GNG2, GNG3, GPR37L1, GPR52, GRIA1, GRIK2, GRIK3, GRIK4, GRIN1, GRIN3A, GRM1, HCRTR1, HES5, HRH1, HTR2A, IL1RAPL1, ILDR2, KCNB1, KCNB2, KCNC2, KCND3, KCNIP1, KCNJ3, KCNJ5, KCNJ6, KCNJ9, KCNK9, KIF26B, L1CAM, LGI1, LHX1, LMTK1, MAPK8IP2, MESP1, NEFL, NEURL1, NGB, NKX2-2, NLGN3, NOG, NR2F1, NR2F2, NR4A3, NRCAM, NRG3, NRN1, NRP1, NRXN1, NRXN3, NTN1, NTRK1, NTRK2, NTSR1, OLFM3, OPRL1, OPRM1, PAK3, PALM, PAX3, PAX6, PCLO, PCP4, PDE1C, PDE4B, PEX5L, PID1, PIK3R1, PITX2, PLCB1, PLCE1, PLCL1, PLXNA2, PLXNA4, PLXNC1, POU3F2, POU4F1, PPP2R5B, PTPRN, PTPRN2, RCAN1, RFX4, RHCE, RIMS1, RXFP3, S100B, S1PR1, SCGN, SCN1A, SCN2B, SCN3B, SCN7A, SEMA3E, SHANK1, SIRT2, SLC10A5, SLC18A3, SLC40A1, SLC4A10, SLC6A1, SLC8A1, SLC9B2, SLIT1, SLIT2, SMPD3, SNCA, SORCS3, SOX5, SPOCK1, STXBP1, SYNGR1, SYT1, SYT11, SYT4, TAS2R19, TBX2, TGFB2, TH, TMC2, TNR, TRH, TRPM8, UCN, ULK2, UTS2, VAMP2, VCAM1, VHLL, WNT4, WNT5B, WNT7A, ZEB2, ZNF703
Column: mmc2.xlsx-Table_S1A-Unnamed_57

Genes (187): AKAP6, BAIAP3, BARHL1, BARHL2, BMP8A, C5AR1, CACNA1D, CACNG3, CADM2, CAMK2A, CD8A, CHAT, CHRM1, CHRM2, CHRM5, CHRNA2, CHRNA6, CHRNB2, CHRNB3, CLCN4, CLSTN2, CLSTN3, CNGA3, CNGB1, CNR1, CNTFR, CNTN2, CNTN4, CPE, CPEB2, CPLX1, CPLX3, CPNE6, CRHBP, CRHR1, CXXC4, DACT1, DGKB, DKK1, DLL3, DMTN, DPP6, DRD1, DRD2, DRGX, ELAVL4, EN1, EPHA5, ERBB4, EVI5L, FGF13, FGF14, FLRT3, GABRA1, GABRA3, GABRG2, GABRR1, GATA3, GPM6A, GPR52, GPR6, GPR68, GRIA2, GRIK4, GRIN1, GRM1, GRM7, HAPLN2, HBEGF, HCRT, HCRTR2, HEY1, IGF1, INA, IRX3, JAKMIP1, KALRN, KAT2B, KCNB1, KCNC2, KCNF1, KCNIP4, KCNJ16, KCNJ5, KCNJ6, KCNJ9, KCNK9, KCNMA1, KCNMB2, LIN7B, LMX1B, LRRN3, LRRTM1, LRRTM2, MSTN, NEFM, NEURL1, NEUROD1, NLGN3, NOG, NR2F2, NR4A2, NRG1, NRXN1, NRXN3, NTN1, NTRK1, NTRK2, NTSR1, OCM, OPRM1, PAK3, PALM, PAX2, PAX5, PCDH15, PCLO, PCP4, PDE1B, PDE4D, PEX5L, PGM5, PIK3R1, PLCB1, PLCL1, PLXNA2, PLXNA4, POU3F3, PRDM8, PRKN, PTPRN, PTPRN2, RAPGEF4, RELN, RHCE, RIMS1, ROBO2, RPH3A, RXFP2, RXFP3, RYR3, SCN1A, SCN2A, SCN3A, SCN9A, SEMA3C, SEMA3E, SEMA6D, SEPTIN5, SHANK1, SHC2, SLC16A6, SLC1A1, SLC22A4, SLC30A10, SLC32A1, SLC5A7, SLC6A17, SLC6A7, SLC8A1, SLC8A3, SLIT2, SLITRK6, SMPD3, SNAP25, SNCA, SOSTDC1, SPOCK1, STXBP1, SYNE3, SYT1, SYT4, SYT5, TENM4, TFAP2B, TGFB2, TH, TLR9, TMEM59L, UCN, UTS2, UTS2B, VAMP2, VAX2, VGF, WNT7B, ZBTB16
Column: mmc2.xlsx-Table_S1A-Unnamed_58

Paper: PMC5236011 (part 3 of 14)
